Paper: PMC11530436
Gene lists read by software from the paper's tables and supplementary files (Rummagene). Names were converted to human gene symbols, whatever the organism studied; row order is not kept.

Column: 41598_2024_76879_MOESM1_ESM.xlsx-SupplTab2-Unnamed_8
Genes (9): CHM IMPG2 NR2E3 PDE6B PRPF31 PRPH2 RHO RPGR USH2A
